Source: Rummagene, which extracts columns of genes from supplementary tables. Genes are given as human symbols even where the study used another organism, and not in the table's order.

Genes (72): RGPD3, THEMIS, IER5, SLC38A11, IRF8, VWA7, VOPP1, HTR2A, S100A4, COL4A2, COL5A1, MICAL1, INMT, BTG2, KPNA2, EHD4, CDC42SE1, GPNMB, SLC1A3, PGP, PIK3IP1, RASSF2, ADHFE1, SERPINB9, TNFAIP8, DCAF6, SOX5, IL32, HK1, TCEAL9, ICOS, AKR1B1, SLC16A10, THBS2, SLC1A7, H1-3, GSN, ARL4C, YWHAH, TPM4, CDNF, DTNA, APOBEC3C, MEAF6, LCP2, SMLR1, DDI2, TOMM40L, NFKB2, ERVW-1, WIPF1, S100A11, TAGLN2, ARRDC2, CXCL6, ACOX2, STMN2, F11, GLIPR2, LAMC3, VIM, SWAP70, XYLB, SH2D2A, BICD2, AEN, ADAMTSL2, COL4A1, PLK3, PKM, TMEM51, ITGAX
Column: 41598_2021_96966_MOESM3_ESM.xlsx-Table_S3-Unnamed_1; 41598_2021_96966_MOESM3_ESM.xlsx-Table_S3-Unnamed_4
Caption: pathways annotated in focal adhesion, PI3K-AKT pathway, and PDGF signaling, among others (see Table **S3**)  Supplementary Information 3

Paper: PMC8433177
